Paper: PMC11065421
Gene lists read by software from the paper's tables and supplementary files (Rummagene). Names were converted to human gene symbols, whatever the organism studied; row order is not kept.

Column: mmc5.xlsx-iCLIP-Symbol
Genes (1917): A4GALT, AASDHPPT, ABAT, ABCC4, ABCC5, ABHD2, ABI1, ABLIM1, ABR, ACLY, ACO2, ACOT7, ACP3, ACSL3, ACTB, ACTN1, ACTN4, ACVR2B, ADAM19, ADAP1, ADAP2, ADAT3, ADGRB3, ADGRD1, ADGRL1, ADGRL3, ADIPOR1, ADNP, ADRB3, AEBP2, AFF1, AFG2A, AGAP1, AGBL4, AGBL5, AGPAT1, AGPAT3, AGRN, AGTRAP, AHCTF1, AHI1, AK1, AK4, AKAP1, AKAP12, AKAP9, AKIRIN2, AKR1A1, AKT2, AKT3, ALDH2, ALDH4A1, ALDOA, ALG10B, ALG13, ALK, ALPL, ANKFY1, ANKRD10, ANKRD11, ANKRD13A, ANKRD17, ANKRD28, ANKRD33B, ANKRD52, ANKS1B, ANO6, ANP32A, ANP32B, AP2S1, AP3B1, AP5M1, APBB2, APC, APLP2, APOL6, AQP3, ARAP1, ARAP2, ARF1, ARF3, ARF5, ARFGEF1, ARFGEF2, ARGLU1, ARHGAP12, ARHGAP17, ARHGAP21, ARHGAP23, ARHGAP44, ARHGAP8, ARHGDIA, ARHGEF10L, ARHGEF17, ARHGEF7, ARID1A, ARID1B, ARID4B, ARL6IP1, ARL8A, ARMCX4, ARPC1B, ASH2L, ASNS, ASPH, ASPM, ASPSCR1, ASS1, ASXL1, ASXL3, ATF5, ATF7, ATG13, ATG14, ATG4B, ATIC, ATOX1, ATP11A, ATP11B, ATP13A3, ATP1A1, ATP1B1, ATP1B3, ATP2A2, ATP2B1, ATP2B4, ATP2C1, ATP5F1B, ATP5MC3, ATP5PF, ATP5PO, ATP6AP1, ATP6V0B, ATP6V0C, ATP7A, ATP8B2, ATP9B, ATRAID, ATRNL1, ATRX, ATXN1, ATXN10, ATXN2, ATXN2L, ATXN3, ATXN7L3, AZIN1, B3GLCT, B3GNT9, B4GALT1, B4GALT5, B4GALT6, BACH2, BAIAP2, BANF1, BANP, BARD1, BAX, BAZ1B, BAZ2A, BCAP31, BCAS3, BCAT1, BCCIP, BCKDHA, BCL2L1, BCL3, BCL7A, BCL9L, BCOR, BEX1, BFSP2, BICRAL, BID, BIRC6, BMPR2, BRD1, BRD2, BRD3, BRD4, BRD8, BRPF3, BRWD1, BSG, BYSL, C1QBP, CABIN1, CACHD1, CACNA1A, CACUL1, CADM1, CADPS2, CALD1, CALM3, CALR, CAMK1D, CAMK2B, CAMKMT, CAMSAP1, CAMSAP2, CAND2, CANX, CARM1, CARMIL1, CARS1, CARS2, CASK, CBFA2T2, CBLB, CBX5, CBX7, CCDC107, CCDC117, CCDC12, CCDC136, CCDC30, CCDC47, CCDC85A, CCDC85C, CCNB1IP1, CCND3, CCNF, CCSER1, CCT5, CCT8, CCZ1, CD164, CD247, CD276, CD2AP, CD38, CD63, CD81, CD9, CDC25A, CDC26, CDC37L1, CDC42EP4, CDC42SE2, CDC45, CDCA2, CDCA3, CDCA7, CDH1, CDH13, CDH23, CDH4, CDIP1, CDK13, CDK2AP1, CDK4, CDK5RAP2, CDKN1A, CDS2, CDV3, CDYL, CDYL2, CELF4, CELSR1, CEMIP2, CENPA, CENPI, CEP112, CEP128, CEP192, CEP295, CEP89, CERS5, CERT1, CFDP1, CFL1, CFP, CGGBP1, CHCHD10, CHCHD4, CHD4, CHD9, CHKA, CHM, CHMP1A, CHMP3, CHST8, CHTF18, CHTOP, CIAPIN1, CIC, CKB, CKS1B, CLASP1, CLASP2, CLCC1, CLCN5, CLEC16A, CLIP1, CLN8, CLOCK, CLPTM1, CLSTN1, CLYBL, CMC2, CMPK1, CMTM4, CMTM7, CNBP, CNN3, CNOT2, CNOT3, CNOT4, CNPY2, CNTN3, CNTN5, CNTNAP2, COBLL1, COG4, COL13A1, COL18A1, COL19A1, COL24A1, COL27A1, COL2A1, COLGALT1, COMMD1, COMMD10, COMMD6, COPG1, COPS4, CORO7, COX8A, COXFA4, CPD, CPSF6, CPT1A, CRAMP1, CREB1, CREBBP, CRLF2, CRTAP, CRYL1, CS, CSDE1, CSK, CSMD1, CSNK1G2, CSNK2A2, CST3, CSTF2, CTBP2, CTDNEP1, CTDP1, CTNNA1, CTNNA2, CTNNA3, CTNNBL1, CTNND1, CTSA, CTSB, CTSD, CTU2, CUL1, CUL4B, CUX1, CWC22, CYB5B, CYP7B1, CYRIA, CYRIB, CYTH3, DAB1, DAB2IP, DAD1, DAG1, DAP3, DAZAP1, DCBLD2, DCC, DCLK1, DCLK2, DCP2, DCTD, DDB1, DDHD1, DDX17, DDX39B, DDX42, DDX50, DDX6, DEAF1, DEF8, DENND2B, DENND4A, DGCR2, DGKZ, DHCR24, DHFR, DHX40, DIAPH1, DIAPH2, DIP2C, DISC1, DKC1, DLC1, DLG1, DLG2, DLG5, DLGAP1, DLGAP3, DMD, DMGDH, DMTN, DMWD, DNAAF10, DNAH8, DNAJA2, DNAJA3, DNAJB6, DNAJC13, DNAJC27, DNAJC3, DNAJC6, DNAJC7, DNMT1, DNPEP, DOCK1, DOCK11, DOCK3, DOCK6, DOCK9, DOLPP1, DOT1L, DPM1, DPM2, DPP3, DPP7, DPP9, DPY19L1, DRC9, DRG1, DSE, DST, DTNB, DTX1, DUSP11, DUSP16, DYM, DYNC1H1, DYRK1A, DYSF, EARS2, EBP, ECHS1, ECT2, EEF1A1, EEF1D, EEF2, EEFSEC, EFCAB11, EFNB3, EHMT1, EI24, EIF1, EIF1AD, EIF1AX, EIF3A, EIF3B, EIF3F, EIF3I, EIF3L, EIF4A1, EIF4A2, EIF4E2, EIF4EBP1, EIF4EBP2, EIF4G1, EIF4G2, EIF4H, EIF5, EIF5A, ELF3, ELF4, ELL, ELL2, ELOA, ELOVL6, ELP5, EMC1, EMC10, EMC8, EMG1, ENAH, ENTREP2, EP300, EP400, EPB41L2, EPB41L4A, EPHA2, EPHA4, EPHA8, EPHB3, EPHB4, EPN1, EPRS1, EPS15L1, ERBB4, ERC2, ERCC4, ERF, ERGIC1, ERGIC2, ERGIC3, ERI3, ERP29, ERP44, ESRRB, ESRRG, ETF1, ETV5, EVA1C, EVL, EWSR1, EXOC1, EXOC4, EXOC5, EXOC6, EXOC6B, EXOSC5, EXT1, EXT2, EZR, F11R, FAABTP, FADS1, FADS2, FAF2, FAM117A, FAM163B, FAM178B, FAM53B, FAM8A1, FANCA, FANCC, FARS2, FASN, FASTKD4, FAT1, FBL, FBLN1, FBN2, FBRSL1, FBXL17, FBXO15, FBXO30, FBXW4, FCHO2, FDPS, FECH, FER1L6, FGD1, FGF4, FGFR1, FGFR2, FHIP1A, FIS1, FKBP1A, FKBP9, FLNA, FLNB, FLYWCH1, FMC1, FMN1, FN1, FNBP1, FNBP4, FNDC3B, FNTA, FOXN3, FOXO3, FOXP4, FRRS1, FRYL, FSCN1, FSTL1, FSTL4, FTH1, FURIN, FUS, FUT9, FXYD6, FZD10, FZD7, FZD8, G3BP1, GAB1, GABARAPL2, GABBR1, GABPB1, GALNT13, GALNT2, GALNT6, GANAB, GAPDH, GAPVD1, GARNL3, GART, GATAD2A, GATAD2B, GCC1, GDF3, GDI2, GET3, GFM2, GJB3, GJC1, GLB1, GLCCI1, GLDC, GLG1, GLI2, GLMP, GLT1D1, GLUD1, GLYR1, GNA11, GNAI2, GNB1L, GNL3L, GNPAT, GNPTAB, GOLM1, GON4L, GPA33, GPBP1, GPC3, GPC4, GPC5, GPC6, GPHN, GPR107, GPRC5A, GPT2, GPX1, GRAMD1A, GRIA1, GRIK3, GRIN2B, GRK3, GRN, GRSF1, GRTP1, GSE1, GSG1L, GSPT1, GTF2IRD1, GTF3C2, GXYLT2, H1-2, H1-4, H1-5, H2AX, H3C6, H4C4, HACD2, HACD3, HCFC1, HDAC4, HDAC5, HDAC9, HDGF, HEG1, HELZ, HERC1, HERC4, HEXB, HHAT, HIC2, HIP1, HK2, HMCES, HMGA1, HMGCR, HMGN1, HNRNPA0, HNRNPA1, HNRNPA2B1, HNRNPA3, HNRNPAB, HNRNPC, HNRNPF, HNRNPH1, HNRNPK, HNRNPL, HNRNPM, HNRNPUL1, HOMER1, HOXC5, HPCAL1, HS6ST1, HS6ST3, HSD17B12, HSD17B4, HSF1, HSP90AB1, HSP90B1, HSPA4, HSPA5, HSPA8, HSPA9, HSPD1, HSPG2, HTRA1, HTRA2, HTT, HUWE1, HYDIN, HYOU1, IARS1, IDH2, IFFO2, IFITM2, IFITM3, IFNAR1, IGF2BP1, IGF2BP2, IGF2R, IGFBP2, IGSF9B, IL17RD, IL1RAPL1, IL1RAPL2, IMMP2L, IMMT, IMPA2, IMPACT, INHBB, INO80D, INO80E, INPPL1, INSR, INTS2, INTS6, INTS7, IP6K1, IPO13, IPO5, IPO7, IQSEC1, IRAK2, IRF2BP2, IRS2, ITGA9, ITGB1, ITM2C, ITPA, ITPK1, ITPR1, ITSN1, ITSN2, JADE1, JAK3, JAM2, KALRN, KANK2, KANK3, KANSL1, KANSL1L, KAT6B, KAT7, KCMF1, KCNIP1, KCNK5, KCNQ1, KCTD1, KCTD17, KDELR2, KDM2A, KDM2B, KDM5B, KDM5C, KHDRBS2, KHSRP, KIAA1217, KIF13A, KIF13B, KIF14, KIF1B, KIFAP3, KIRREL1, KIT, KLC1, KLF12, KLF13, KLF2, KLF4, KLF5, KLF9, KLHL13, KLHL18, KLHL22, KMT2B, KMT2D, KMT5A, KMT5C, KNL1, KNOP1, KPNA1, KPNA4, KPNB1, KSR2, KTN1, LAMA1, LAMA5, LAMB3, LAMC1, LAMP1, LAMP2, LAPTM5, LARGE1, LARP1, LARP4, LARP4B, LARS1, LARS2, LBHD1, LBR, LDB1, LDHA, LDLR, LDLRAD3, LDLRAD4, LEFTY2, LEMD2, LENG8, LGR4, LHFPL2, LHFPL3, LHPP, LIFR, LIG1, LIMA1, LIMCH1, LIMK2, LIN54, LINGO2, LIPE, LMAN2, LMBR1L, LMNB1, LMO7, LPCAT1, LPL, LPP, LRBA, LRCH3, LRIG1, LRP1B, LRP5, LRPAP1, LRRC4, LRRC58, LRRC59, LRRC8C, LRRN2, LTA4H, LTBP4, LTO1, LUC7L2, LUZP1, LY6E, LY75, MACF1, MACROD2, MACROH2A2, MAD1L1, MAFG, MAGED1, MAGI1, MAGI2, MAGT1, MAML3, MAN2A1, MAP2K2, MAP3K20, MAP3K3, MAP4K1, MAP4K3, MAPK14, MAPK1IP1L, MAPK6, MARCKSL1, MARK2, MBD3, MBTD1, MBTPS1, MCF2L, MCL1, MCM3AP, MCM7, MCM9, MDGA1, MDGA2, MDK, MDM2, MECP2, MED13L, MED23, MED25, MED28, MEMO1, METTL23, METTL25, MEX3A, MFGE8, MFNG, MFSD1, MGAT5, MGAT5B, MGMT, MIA, MICAL2, MICAL3, MIDEAS, MIDN, MIF, MIGA2, MIS18BP1, MLEC, MLLT10, MLLT6, MMP11, MMRN2, MOK, MON2, MORC1, MORC3, MPND, MPP7, MRPS18B, MRPS28, MRTFA, MRTFB, MS4A10, MSANTD2, MSH3, MSH6, MSI2, MSMO1, MSN, MTA1, MTCL1, MTCP1, MTDH, MTERF3, MTF2, MTHFD1L, MTOR, MTSS1, MTUS2, MVB12B, MYBL2, MYCBP2, MYCN, MYEF2, MYH9, MYO10, MYO19, MYO1B, MYO1E, MYO3A, N4BP1, NAA25, NAA30, NAA40, NAALADL2, NACA, NACC1, NAGA, NANOG, NAT10, NAV1, NAV2, NAXD, NCAM1, NCAPG, NCAPH, NCKAP5, NCLN, NCOR1, NCOR2, NCSTN, NDE1, NDST1, NDUFB5, NDUFS2, NECTIN1, NEDD4L, NEO1, NF2, NFAM1, NFATC3, NFE2L1, NFIB, NFKB1, NFYB, NGFR, NHERF1, NHSL2, NIBAN1, NIBAN2, NID1, NID2, NIF3L1, NKAIN2, NLGN2, NLK, NME1, NME2, NME7, NMNAT2, NMT1, NODAL, NOL10, NOL4L, NONO, NOP58, NOTCH3, NOTUM, NPAS3, NPC2, NPEPPS, NPHS1, NPLOC4, NPM1, NPTN, NR3C2, NR5A2, NR6A1, NRG3, NSD1, NSMAF, NSMCE4A, NT5DC3, NTM, NTN1, NTN3, NTNG1, NUCKS1, NUCLEOLIN, NUDC, NUDCD3, NUDT3, NUFIP2, NUMBL, NUP133, NUP155, NUP188, NUP210, NUP210L, NUP214, NUP54, NUP85, NUP93, NUS1, NXF1, NXN, NYNRIN, ODF2, OGA, OGDHL, OGT, OLA1, ORC2, ORMDL3, OSBPL10, OSBPL1A, OSTF1, OTUB1, OTUD5, OXR1, OXSR1, P2RX7, P4HB, PA2G4, PABPC1, PACRG, PACS1, PALD1, PALLD, PAM, PANX1, PAPOLA, PARD3, PARD6G, PARP8, PATZ1, PAXIP1, PCBP1, PCBP2, PCDH19, PCDHGA10, PCDHGA11, PCDHGA12, PCDHGA2, PCDHGA3, PCDHGA4, PCDHGA5, PCDHGA6, PCDHGA7, PCDHGA8, PCDHGA9, PCDHGB1, PCDHGB2, PCDHGB4, PCDHGB5, PCDHGB6, PCDHGB7, PCED1B, PCGF2, PCNA, PCNX3, PCOLCE, PCSK5, PCSK6, PCYOX1, PCYOX1L, PDCD2, PDE4D, PDGFA, PDIA3, PDIA4, PDIA5, PDIA6, PDIK1L, PDPK1, PDS5A, PDZD4, PDZD8, PEAK1, PECAM1, PEDS1, PEG3, PEPD, PEX16, PEX7, PFKFB1, PFKFB3, PFKM, PFKP, PFN1, PGBD5, PHACTR1, PHAX, PHB2, PHC1, PHC2, PHF21A, PHF23, PHLDB2, PHYKPL, PIAS2, PIAS4, PID1, PIEZO1, PIGK, PIGL, PIGP, PIGQ, PIM3, PIN1, PITPNC1, PITPNM2, PKHD1, PKM, PKN1, PKP4, PLA2G5, PLAGL1, PLBD1, PLCB1, PLCB4, PLCG1, PLEKHA1, PLEKHA7, PLEKHF2, PLEKHG3, PLOD3, PLPP3, PLPPR3, PLTP, PLXNB2, PMF1, PML, PNCK, PNMA5, PNPLA6, POC1B, POFUT3, POLB, POLE, POLE4, POLR2A, POLR3H, POMT2, POR, POU2F3, POU5F1, PPAN, PPARD, PPARGC1B, PPM1E, PPM1F, PPP1R15B, PPP1R7, PPP1R9B, PPP2R2A, PPP2R5C, PPP2R5E, PPP3R1, PPP4R1, PPP4R3A, PRAM1, PRDM14, PRDM16, PRDX1, PRDX2, PRDX4, PRELID1, PRICKLE4, PRIM2, PRKACB, PRKAG2, PRKAR2A, PRKCA, PRKCSH, PRKDC, PRKG1, PRMT3, PROS1, PROSER1, PRPF19, PRPF8, PRR14L, PRR16, PRRC2B, PRRC2C, PSAP, PSMB2, PSMD3, PSMD8, PSME4, PTBP1, PTBP2, PTCD3, PTCH1, PTCH2, PTDSS1, PTEN, PTER, PTGES3, PTGFRN, PTK7, PTMA, PTMS, PTP4A2, PTPA, PTPN14, PTPN23, PTPRD, PTPRG, PTPRJ, PTPRN2, PUM2, PUS10, PXK, R3HCC1L, R3HDM2, RAB12, RAB14, RAB2B, RAB4B, RAB6A, RAB8A, RACK1, RAD18, RAD21, RAD23B, RAD51B, RAF1, RAI1, RALGAPA2, RALY, RALYL, RANBP17, RANBP2, RANBP3, RANBP9, RANGAP1, RAP1GAP2, RAPGEF1, RAPGEF4, RAPH1, RARA, RAVER1, RBBP4, RBBP6, RBBP8, RBFOX1, RBFOX2, RBM10, RBM14, RBM20, RBM22, RBM26, RBM27, RBM3, RBM38, RBM4, RBM47, RBMS2, RBMX2, RBMXL2, RBPJ, RBPMS, RBPMS2, RCAN1, RCAN3, RCBTB1, RCC1, RCC2, RCE1, RCN1, RCSD1, REPS2, RERE, RETREG3, RETSAT, REV1, REV3L, REXO1, RFC5, RFNG, RFTN1, RFX2, RFX7, RGS3, RGS6, RHBG, RHNO1, RHOT2, RIF1, RIMKLB, RMI1, RMI2, RMP64, RNASEK, RNF10, RNF125, RNF167, RNF169, RNF216, RNF4, ROCK2, ROGDI, ROR2, RPAP1, RPE, RPL10, RPL10A, RPL12, RPL13, RPL13A, RPL14, RPL17, RPL22, RPL23, RPL24, RPL27A, RPL28, RPL3, RPL32, RPL39, RPL4, RPL41, RPL6, RPL7, RPL7A, RPLP2, RPN2, RPP30, RPRD1B, RPS11, RPS12, RPS16, RPS18, RPS19, RPS20, RPS21, RPS24, RPS25, RPS28, RPS3, RPS5, RPS6KA1, RPS7, RPS8, RPS9, RPSA, RRAS2, RRBP1, RREB1, RRM1, RRN3, RRP9, RSF1, RSRC1, RTN3, RTN4, RYK, RYR1, RYR2, SALL1, SALL4, SAMD4B, SAMM50, SAP30BP, SART3, SAXO1, SBF2, SBNO2, SCAF4, SCAI, SCAPER, SCARB2, SCHIP1, SCPEP1, SCYL2, SDC4, SDK1, SEC24B, SEC24D, SEC31A, SEC61A1, SEC61A2, SEC63, SEL1L2, SEMA4B, SENP1, SENP2, SENP6, SERBP1, SERGEF, SERPINH1, SET, SETD1B, SETD2, SF3B3, SF3B4, SFPQ, SGCD, SGCZ, SGMS1, SGPL1, SH2B1, SH3D19, SH3GL2, SH3PXD2A, SH3PXD2B, SHANK2, SHC1, SHF, SHMT1, SHOC2, SHROOM3, SIK3, SIN3B, SIPA1L1, SIPA1L2, SIPA1L3, SIRPA, SKI, SLAIN2, SLC10A7, SLC12A7, SLC12A9, SLC16A1, SLC19A1, SLC1A4, SLC20A1, SLC20A2, SLC22A14, SLC23A2, SLC25A1, SLC25A23, SLC25A3, SLC25A33, SLC25A5, SLC27A2, SLC28A1, SLC29A1, SLC2A1, SLC2A3, SLC30A5, SLC31A1, SLC35G1, SLC37A1, SLC38A1, SLC38A10, SLC38A12, SLC38A2, SLC39A1, SLC39A11, SLC39A13, SLC39A9, SLC41A1, SLC44A1, SLC44A2, SLC45A4, SLC49A4, SLC4A8, SLC5A1, SLC5A11, SLC6A6, SLC6A8, SLC71A2, SLC7A1, SLC7A3, SLC7A5, SLC9A1, SLC9A8, SLC9A9, SLC9B1, SLIT2, SLK, SLMAP, SLTM, SLX9, SMAD3, SMAD7, SMAP1, SMARCB1, SMCO4, SMG6, SMG7, SMOC1, SMOX, SMPD4, SMTNL2, SMYD3, SND1, SNRNP48, SNRNP70, SNRPA, SNX29, SNX30, SNX32, SNX5, SOCS7, SOD1, SORCS1, SORCS2, SORCS3, SORL1, SOX13, SOX2, SP1, SP2, SP3, SP5, SPAG1, SPARC, SPATA2, SPATS2, SPC24, SPECC1, SPEN, SPINT2, SPIRE1, SPNS1, SPOCK1, SPOPL, SPP1, SPPL3, SPSB1, SPTBN1, SQLE, SQSTM1, SRC, SRCAP, SRCIN1, SREBF1, SREBF2, SRGAP2, SRP72, SRPK1, SRRM2, SRSF11, SRSF2, SRSF5, SSH2, SSR1, SSR2, SSR3, SSR4, ST3GAL3, ST3GAL4, ST6GALNAC3, STIM2, STIMATE, STIP1, STK24, STK38, STMN2, STON2, STRAP, STRBP, STRN3, STT3A, STT3B, STX3, STX8, STXBP3, STXBP4, SUCLG2, SULF2, SUN1, SURF4, SUSD6, SUZ12, SYN1, SYNDIG1, SYNGR1, SYNGR2, SYVN1, SZRD1, TAF12, TAF4, TAF4B, TAMM41, TAOK1, TAOK3, TAPBP, TARS2, TASOR, TBC1D10B, TBC1D13, TBC1D16, TBC1D19, TBC1D2, TBC1D8, TBC1D8B, TBK1, TBKBP1, TBP, TCEA1, TCF3, TCF4, TCF7L1, TCOF1, TCP1, TDP1, TDRD3, TEAD1, TECR, TENM3, TENM4, TENT2, TERT, TET1, TET2, TEX14, TEX2, TFCP2L1, TFDP1, TFEB, TFPI, TFRC, THADA, THAP4, THOP1, THRA, THRAP3, TIAM1, TICRR, TIGAR, TIMM50, TIMM9, TK1, TKT, TLCD1, TLCD4, TLE3, TLK1, TLN2, TM9SF2, TMBIM6, TMED2, TMED7, TMEFF1, TMEFF2, TMEM116, TMEM127, TMEM131, TMEM132D, TMEM135, TMEM178B, TMEM184B, TMEM185A, TMEM192, TMEM201, TMEM222, TMEM234, TMEM259, TMEM33, TMEM39A, TMEM41B, TMEM43, TMEM59, TMPO, TMPPE, TMSB10, TMSB4X, TMTC2, TNK2, TNKS2, TNPO1, TNR, TNRC18, TNRC6B, TNRC6C, TNS3, TOMM20, TOMM40, TOP2A, TOR1AIP2, TOR2A, TPCN2, TPD52, TPD52L1, TPK1, TPM3, TPST2, TPT1, TRA2A, TRA2B, TRAM1, TRAM2, TRAP1, TRAPPC9, TRH, TRIM11, TRIM2, TRIM28, TRIM37, TRIM6, TRIM7, TRIM71, TRIM8, TRIP12, TRIP6, TRMT61A, TRPM1, TRPM3, TRPS1, TRRAP, TSACC, TSC22D1, TSKU, TSPAN14, TSPAN31, TSPAN5, TTC16, TTC28, TTC3, TTC39B, TTYH1, TUBA1B, TUBB, TUBB3, TUBB4B, TXLNG, TXNDC5, TXNL4A, TXNRD1, TYRO3, TYSND1, TYW1, U2AF2, UBA1, UBA2, UBALD1, UBE2A, UBE2B, UBE2I, UBE2K, UBE3A, UBE3B, UBE3C, UBL3, UBQLN4, UBR4, UBR5, UBTD1, UBTF, UBXN11, UBXN7, UCK2, UCP2, UFD1, UGCG, UGGT1, ULK1, ULK4, UNG, UQCC1, URB2, USO1, USP10, USP12, USP24, USP33, USP48, USP6NL, USP7, USP9X, UTP14A, UTRN, UVRAG, VAC14, VAMP2, VANGL1, VANGL2, VAPA, VARS1, VAV2, VCAN, VDAC1, VDAC2, VEGFC, VIM, VPS26B, VPS35, VPS41, VPS50, VTI1A, VWA3A, VWA3B, VWA8, WAPL, WASF2, WASF3, WASHC1, WBP11, WBP1L, WDPCP, WDR33, WDR35, WDR43, WDR62, WDR72, WDR91, WDTC1, WIZ, WNT5B, WWC2, WWOX, WWP1, WWTR1, XBP1, XIAP, XPNPEP1, XPO1, XPOT, XXYLT1, YARS2, YBX1, YBX3, YIF1B, YTHDC2, YTHDF2, YTHDF3, YWHAE, YWHAG, YY1, ZBED6, ZBTB20, ZBTB38, ZBTB40, ZBTB44, ZBTB7A, ZBTB8A, ZC3H11A, ZC3H3, ZC3H4, ZC3H7B, ZCCHC14, ZDBF2, ZDHHC1, ZDHHC21, ZFAND2A, ZFHX2, ZFHX3, ZFP42, ZFP57, ZFP62, ZFTRAF1, ZGRF1, ZMAT3, ZMIZ2, ZMYM4, ZMYM6, ZMYND8, ZNF106, ZNF182, ZNRF3, ZRANB3, ZSCAN10, ZSWIM3, ZXDC, ZZEF1
